Gene lists read by software from the paper's tables and supplementary files (Rummagene). Names were converted to human gene symbols, whatever the organism studied; row order is not kept.

Genes (13): POFUT3 FUT9 FUT7 FUT3 POFUT4 FUT1 FUT8 FUT4 FUT5 FUT6 POFUT2 POFUT1 FUT2
Column: ijms-25-01068.nxml-Table_1-Abbreviation

Paper: PMC10815953
